Paper: PMC3989341
Source: Rummagene, which extracts columns of genes from supplementary tables. Genes are given as human symbols even where the study used another organism, and not in the table's order.

Column: pone.0095533.s001.xls-Report-Unnamed_3
Caption: **Table S1**  GEArray Q Series Human Extracellular Matrix & Adhesion Molecules Gene Array. Microarray results of the expression of 96 genes key to the functions of cell adhesion. The expression spectrum of peripheral blood leukocytes from 4 normal adults and 6 asthma patients was examined respectively.(XLS)  Click here for additional data file
Genes (100): ACTB, ADAMTS1, ADAMTS8, CASP8, CASP9, CAV1, CD44, CDH1, CEACAM5, CNTN1, COL18A1, COL1A1, COL4A2, CST3, CTNNA1, CTNNAL1, CTNNB1, CTNND1, CTNND2, CTSB, CTSD, CTSG, CTSL, DCC, ECM1, FGB, FN1, GAPDH, HPSE, ICAM1, ITGA1, ITGA10, ITGA11, ITGA2, ITGA2B, ITGA3, ITGA4, ITGA5, ITGA6, ITGA7, ITGA8, ITGA9, ITGAL, ITGAM, ITGAV, ITGAX, ITGB1, ITGB2, ITGB3, ITGB4, ITGB5, ITGB6, ITGB7, ITGB8, LAMB1, LAMC1, MICA, MMP1, MMP10, MMP11, MMP12, MMP13, MMP14, MMP15, MMP16, MMP17, MMP2, MMP20, MMP24, MMP26, MMP3, MMP7, MMP8, MMP9, NCAM1, NRCAM, OGA, PECAM1, PLAT, PLAU, PLAUR, PPIA, RPL13A, SELE, SELL, SELP, SERPINB2, SERPINB5, SERPINE1, SPARC, SPP1, THBS1, THBS2, THBS3, TIMP1, TIMP2, TIMP3, TMPRSS4, VCAM1, VTN
